Paper: PMC5542428
Source: Rummagene, which extracts columns of genes from supplementary tables. Genes are given as human symbols even where the study used another organism, and not in the table's order.

Column: pone.0182138.s001.xlsx-Table_C-Unnamed_4
Caption: across 26 populations. These variants are involved in 328 different haplotypes (Tables A-E in **S1 File**)  (XLSX)  Click here for additional data file
Genes (35): HTR2C UGT1A9 CYP2C9 ADRB1 ADRB2 CYP3A4 CYP2C8 UGT2B15 CYP2B6 CYP2R1 CYP1A1 CDA NAT2 CYP2A6 CYP1A2 SULT1C2 TPMT SULT2A1 COMT DPYD CYP3A43 CYP2S1 CYP2W1 UGT1A10 G6PD CYP2A13 BRCA1 SULT1A2 SLC22A1 CYP3A5 UGT1A8 ABCC2 CYP3A7-CYP3A51P SLCO1B1 CYP2E1
